Gene lists read by software from the paper's tables and supplementary files (Rummagene). Names were converted to human gene symbols, whatever the organism studied; row order is not kept.

Genes (58): ARHGEF9, C1S, CALB2, CAPN6, CCL8, CD86, CDH3, CLCN4, CXCL11, CYLD, DSG2, EN1, EPHB3, FABP5, FOXC1, FXYD6, FZD7, GABRP, GPRC5B, GZMB, HLA-DOB, HLA-E, HLA-G, KCNJ2, KCNN4, KLF5, KLHL24, KLK7, LAD1, LILRB2, LY75, MFGE8, MIA, MMP7, MPZL2, NDRG2, NFIB, NMI, NRTN, PADI2, PAPSS1, PELI1, PNRC1, PRKX, RAP2A, RGCC, RSU1, SCHIP1, SERPINB5, SFT2D2, SIX3, SMCO4, SOSTDC1, TAP1, TLR2, TSPYL5, VGLL4, WWTR1
Column: medi-95-e4321-s003.xls-Overlapping_genes-The_Level_1_genes_presented_in_Shiang_s_thesis

Genes (20): ARHGEF9, CAPN6, CCL8, CD86, CLCN4, CYLD, EN1, FABP5, GABRP, HLA-DOB, KCNJ2, KCNN4, KLF5, LAD1, LILRB2, MIA, NFIB, PNRC1, SFT2D2, TSPYL5
Column: medi-95-e4321-s003.xls-Overlapping_genes-The_Level_2_genes_presented_in_Shiang_s_thesis

Genes (26): ATP1B1, CACNA1E, CCN4, CRISPLD1, DENND1B, DHTKD1, ESRRG, KCNQ3, KLF6, LMOD1, LY6E, MARCHF1, PBX1, PI15, PLXNA2, PRELP, RAB2A, RNF19A, RUNX1T1, SAMD12, SELE, SKIL, TRAM1, TRIB1, UBE2W, ZBTB41
Column: medi-95-e4321-s002.xls-Expression-miRNA-CNA-Genes_identified_in_expression_miRNA_and_CNV_analysis

Genes (32): ACKR1, AIM2, CALML5, CD244, CD84, CHI3L1, CTHRC1, DNAJC5B, FCER1A, FCGR3A, FCRL3, IL10, IL2RA, IRF6, IVL, LAD1, LAMC2, LY6D, MNDA, NECTIN4, NET1, NLRP3, PYHIN1, RAB25, S100A14, S100A8, S100A9, SLAMF7, SLURP1, TIPE2, TMEM71, TRAF3IP3
Column: medi-95-e4321-s002.xls-Expression-CNA-Methylation-Genes_identified_in_expression_CNV_and_methylation_analysis

Genes (208): ACBD3, ACKR1, ADAMTS4, ADORA1, AIM2, ALDH9A1, ANKRD45, ARHGAP30, ATP13A4, ATP13A5, ATP1B1, B3GALNT1, BCL6, BNIPL, C1orf116, C1orf198, C1orf54, CA3, CACNA1E, CALML5, CCDC3, CCN4, CD244, CD48, CD84, CDC42SE1, CFH, CGN, CHI3L1, CHIT1, CHMP4C, CIART, COL22A1, CREB3L4, CRISPLD1, CTHRC1, CTSK, CTSS, CYP7B1, DENND1B, DHTKD1, DNAAF11, DNAJC5B, DNM3, DPT, DUSP23, ECHDC3, EFNA1, EFNA4, ELF3, ENPP2, ERICH5, ESRRG, F11R, FABP4, FABP5, FAM110B, FASLG, FBXO32, FCER1A, FCER1G, FCGR2A, FCGR2B, FCGR3A, FCRL3, FCRL5, FMO1, FMO2, FMO3, FMO4, FMOD, GPR137B, GRHL2, H3-3A, HHAT, HORMAD1, HSD11B1, HSPA6, IGSF9, IL10, IL2RA, IRF6, IVL, KCNB2, KCNK1, KCNQ3, KHDRBS3, KIAA0040, KIF26B, KIFAP3, KLF6, KLHDC8A, KMO, LAD1, LAMC2, LAX1, LGR6, LMOD1, LRRCC1, LRRN2, LY6D, LY6E, LYNX1, MAL2, MARCHF1, MARCHF2, MEX3A, MGST3, MNDA, MPZL1, MTSS1, NCALD, NCF2, NCSTN, NECTIN4, NET1, NLRP3, NPL, OAZ3, OLFML2B, OPTN, PBX1, PBXIP1, PEA15, PI15, PIGR, PKP1, PLAAT1, PLCH1, PLEKHO1, PLXNA2, POGK, PRELP, PRPF18, PTPRC, PYHIN1, RAB25, RAB2A, RAB4A, RASAL2, RC3H1, RDH10, RGS1, RGS13, RGS16, RGS18, RGS2, RHEX, RIPK2, RNF19A, RUNX1T1, S100A11, S100A12, S100A14, S100A8, S100A9, SACK1H, SAMD12, SCYL3, SELE, SELL, SELP, SEMA4A, SERTAD4, SFT2D2, SHE, SKIL, SLA, SLAMF1, SLAMF7, SLAMF8, SLC26A7, SLC26A9, SLC35F3, SLC45A4, SLURP1, SSR2, STK3, STMN2, STX6, SULF1, SUSD4, TBX19, TDRD5, TG, THBS3, TIPE2, TLR5, TMEM65, TMEM71, TMEM79, TNFSF10, TNN, TP53BP2, TPD52, TRAF3IP3, TRAM1, TRIB1, TRIM17, TRPS1, TSPYL5, UBE2W, UFC1, USP6NL, XCL1, XCL2, ZBTB41, ZHX2
Column: medi-95-e4321-s002.xls-Expression-CNA-Genes_identified_in_expression_and_CNV_analysis

Genes (154): A2ML1, ACE2, ACKR1, ADAMDEC1, AIM2, ALDH1A3, ALOX5AP, AOAH, APOBEC3A, AQP5, AZGP1, BBOX1, BCL2L14, BGN, BPI, C11orf16, C19orf18, C1QA, C1QB, C5AR1, CALCB, CALML5, CAMP, CCL11, CCL18, CCL5, CCL7, CCL8, CCR7, CD244, CD79A, CD80, CD84, CD86, CD93, CEACAM19, CEBPE, CHI3L1, CHI3L2, CIITA, CLDN4, CLDN8, CLEC4E, CLEC7A, CLRN3, COL8A2, CPA3, CRTAM, CST7, CTHRC1, CYB5R2, DAPP1, DENND2D, DNAJC5B, DOK2, EHF, ELF5, FCER1A, FCGR3A, FCN1, FCRL3, FOLR2, FOXI1, FPR1, FUT2, FUT3, GABRP, GBP4, GNLY, GPR132, GPR4, GPR65, GZMH, HBB, HLA-DMA, HLA-DOB, HLA-DQA2, HLA-DRA, HTRA4, IFI44, IL10, IL12RB2, IL1B, IL1R2, IL2RA, IRF6, ITGB6, IVL, KRT19, LAD1, LAIR1, LAMC2, LILRA3, LILRA4, LILRB2, LILRB4, LILRB5, LIPH, LRRC25, LTF, LY6D, MAPK13, MESP1, MIA, MID2, MNDA, MPO, MS4A7, NECTIN4, NET1, NKG7, NLRP3, OLFM4, OSM, P2RY10, PARVG, PLEK, PLEKHS1, PRF1, PROM1, PTPN6, PYHIN1, RAB25, RBP7, S100A14, S100A8, S100A9, SBSN, SCGB1D1, SCGB2A1, SCGB2A2, SIGLEC9, SIRPG, SLAMF7, SLC11A1, SLC5A1, SLC8A1, SLPI, SLURP1, SPOCK2, TAGAP, TINAGL1, TIPE2, TMEM71, TNF, TNFRSF9, TPSAB1, TRAF3IP3, TREM1, TRIM22, TRIM69, VGLL1, VNN2, VTCN1
Column: medi-95-e4321-s002.xls-Expression-Methylation-Genes_identified_in_expression_and_methylation_analysis

Genes (167): ACSL1, ADAMTS5, ADAMTSL3, ANK3, APP, ARHGEF9, ARL5B, ATP1B1, BCL11A, BICRAL, BMPR2, BTG1, BTLA, CACNA1E, CALM2, CAPN6, CASK, CCDC178, CCDC6, CCDC85A, CCN4, CD163, CDC37L1, CLCN4, CNKSR3, COL11A1, COL12A1, COL1A2, CRISPLD1, CTBP2, CX3CL1, CXCL10, CYLD, DACH1, DENND1B, DENND2B, DHTKD1, DIO2, DLL4, EBF3, EFNB2, EN1, ENTPD7, ESRRG, FGF1, FGF7, FGFR2, FLT3, FRMD4B, FRY, GRAMD2B, GRHL1, GRHL3, GRIN3A, HIVEP2, HS3ST2, ID4, IGF1, IL10RA, IL2RB, INSR, ISLR, ITGA6, JUP, KCNE3, KCNJ2, KCNN4, KCNQ3, KCTD1, KCTD12, KDR, KIAA1217, KL, KLF5, KLF6, LARGE2, LDLRAD4, LITAF, LMO4, LMOD1, LPP, LRP2, LRRC1, LY6E, MAFB, MARCKS, MCF2L, MGAT4A, MID2, MRAS, MTF1, MYH9, MYLK, NEBL, NFIA, NFIB, NFKBIA, NOTCH3, NOX4, PBX1, PCDH17, PEX13, PI15, PIK3R1, PLSCR4, PLXNA2, PNRC1, PPP1CB, PPP1R14C, PRELP, PTPRE, RAB2A, RAB40B, RAPGEF5, RARB, RASGEF1A, RASGEF1B, RASL12, RASSF2, RGMA, RNF144B, RNF19A, RSPO3, RUNX1T1, SAMD12, SELE, SFRP2, SHANK2, SHROOM3, SKI, SKIL, SLC12A2, SLC34A2, SLC41A2, SLCO2B1, SLITRK6, SORBS1, SOX11, SOX4, SOX9, STK38L, STOX2, STRN, SUSD6, TFCP2L1, TFEC, TGFB3, TLL1, TNFSF13B, TPPP3, TRAM1, TRIB1, TRIM2, TSHZ2, TSHZ3, TSPAN9, UBE2W, VAMP8, VSIR, WNT4, WWC1, ZBTB18, ZBTB41, ZMYND11, ZNF436, ZNF521, ZNF532
Column: medi-95-e4321-s002.xls-Expression-miRNA-Genes_identified_in_expression_and_miRNA_analysis

Genes (84): ACKR1, AIM2, APCS, CALML5, CAMK1G, CD1B, CD1C, CD1D, CD1E, CD244, CD84, CHI3L1, COLEC10, CTHRC1, CYP11B1, DCAF4L2, DNAJC5B, FAM107B, FCER1A, FCGR3A, FCGR3B, FCRL3, FLG, GARIN4, GML, GSDMC, IFI16, IGFN1, IL10, IL2RA, IRF6, ITIH2, IVL, KISS1, LAD1, LAMB3, LAMC2, LCE1A, LCE1F, LCE2A, LCE2B, LCE2C, LCE2D, LCE3D, LCE3E, LCE4A, LCE5A, LRRC15, LY6D, MAEL, MNDA, MYBPH, NECTIN4, NET1, NLRP3, OR10J1, PAPPA2, POP1, PSCA, PYHIN1, RAB25, RGSL1, S100A14, S100A8, S100A9, SACK1A, SELENBP1, SLAMF6, SLAMF7, SLURP1, SMCP, SNX31, SPATA16, SPRR1A, SPRR1B, SPRR2A, SPTA1, TIPE2, TM4SF1, TM4SF4, TMEM71, TNNT2, TRAF3IP3, TSTD1
Column: medi-95-e4321-s002.xls-CNA-Methylation-Genes_identified_in_CNV_and_methylation_analysis

Genes (144): ABL2, ADGRB1, ADIPOR2, AKT3, ARID4B, ASH1L, ASPH, ATP13A3, ATP1B1, AZIN1, BTG2, C1orf21, C1orf226, C8orf44-SGK3, CACNA1E, CCN4, CDC42BPA, CDC73, CELF2, CEP350, CFAP45, CHD7, CHTOP, CLDN11, CNIH3, COP1, CRISPLD1, DCAF8, DEDD, DENND1B, DHTKD1, DIP2C, DPY19L4, EGLN1, EIF5A2, ELK4, ENAH, ENTREP3, ESRP1, ESRRG, EXO1, EYA1, FAM107B, FAM43A, FAM91A1, FNDC3B, FRMD4A, FZD6, G0S2, GATAD2B, GNB4, HAS2, HDGF, HES1, IER5, IL15RA, ILDR2, IPO9, IRF2BP2, JPH1, KCNAB1, KCNH1, KCNQ3, KDM5B, KIN, KLF6, LAMC1, LARP4B, LIN9, LMOD1, LRRC15, LY6E, MARCHF1, MARK1, MATN2, MBNL1, MYBL1, NAV1, NLGN1, NMNAT2, NUCKS1, OPA1, PAG1, PBX1, PFKFB3, PHC3, PHLDA3, PI15, PI4KB, PIP4P2, PKIA, PLAG1, PLEKHA6, PLXNA2, POU2F1, PRELP, PRRC2C, PUF60, RAB2A, RBM12B, RNF19A, RNF2, RPRD2, RRP15, RUNX1T1, SAMD12, SELE, SEPHS1, SGK3, SH2D2A, SIPA1L2, SKIL, SNX16, SNX27, SYT11, TBL1XR1, TM4SF1, TMEM68, TOMM20, TRAM1, TRIB1, UBAP2L, UBE2Q1, UBE2W, UBR5, UBXN2B, UHMK1, UTP25, VASH2, VCPIP1, VIRMA, VPS13B, WDR26, WNK1, WNT3A, WNT5B, WWP1, XPR1, YOD1, ZBTB41, ZC3H11A, ZFHX4, ZFPM2, ZMAT3
Column: medi-95-e4321-s002.xls-CNA-miRNA-Genes_identified_in_CNV_and_miRNA_analysis

Genes (28): A1CF, ACSL4, ATRX, BPIFA1, CBFA2T3, CD28, CD69, CHRNE, EPB41L1, EPDR1, EPHA1, FAM107B, GABRE, GRM8, KSR1, LAMP2, LRRC15, MID2, PCMT1, PHKA1, PID1, RAP2C, RAPGEF1, RBBP4, RLIM, TM4SF1, VBP1, ZBTB33
Column: medi-95-e4321-s002.xls-Methylation-miRNA-Genes_identified_in_methylation_and_miRNA_analysis

Genes (1724): A2ML1, ABCA13, ABCA6, ABI3, ABLIM2, ABRACL, ACAN, ACBD3, ACE2, ACKR1, ACOT4, ACP5, ACR, ACSL1, ACTA2, ACTG2, ACTL10, ACTN1, ACTRT3, ACVRL1, ADAM28, ADAM32, ADAM8, ADAMDEC1, ADAMTS4, ADAMTS5, ADAMTSL3, ADAP2, ADCY4, ADGRF1, ADGRF5, ADGRG1, ADGRL4, ADH1A, ADH1B, ADH1C, ADIPOQ, ADIRF, ADM2, ADORA1, ADORA3, ADPRH, ADRA2A, AEBP1, AFTPH, AICDA, AIM2, AKAP13, AKR1E2, ALDH1A3, ALDH2, ALDH9A1, ALOX15B, ALOX5, ALOX5AP, ALPK1, ALX3, AMY2A, ANGPT2, ANK3, ANKRD22, ANKRD35, ANKRD45, ANO1, AOAH, AP1M2, APCDD1, APOBEC3A, APOBEC3H, APOBR, APOD, APOL3, APOLD1, APP, AQP1, AQP5, AQP9, ARAP2, ARHGAP25, ARHGAP30, ARHGAP31, ARHGAP9, ARHGEF10L, ARHGEF19, ARHGEF5, ARHGEF9, ARL5B, ARL6IP5, ARL9, ARMC3, ARMH4, ARRDC5, ART3, ARTN, ASAP3, ASPN, ATF7IP, ATL1, ATP10A, ATP10D, ATP13A4, ATP13A5, ATP1B1, ATP2C1, ATP6V0A4, ATP6V0E1, ATP6V1C2, ATP8A1, ATP8B4, AUTS2, AVP, AZGP1, B2M, B3GALNT1, B3GALT4, B3GNT5, B3GNT8, BANK1, BARX2, BATF2, BBOX1, BCL11A, BCL2L10, BCL2L14, BCL3, BCL6, BCL6B, BGN, BHLHE22, BICRAL, BIK, BMPR2, BNIPL, BOC, BPI, BSPRY, BST1, BTC, BTG1, BTLA, C11orf16, C11orf52, C19orf18, C1QA, C1QB, C1QC, C1QL2, C1QTNF5, C1RL, C1S, C1orf116, C1orf162, C1orf198, C1orf210, C1orf54, C3AR1, C5AR1, C6, C6orf15, C6orf47, C7, CA3, CA6, CAB39L, CABP7, CABYR, CACNA1E, CADM4, CALB2, CALCB, CALCRL, CALHM2, CALM2, CALML5, CAMP, CAPG, CAPN13, CAPN6, CAPS, CARD9, CASK, CASP1, CATSPERB, CBLC, CBR3, CCDC102B, CCDC110, CCDC178, CCDC186, CCDC3, CCDC6, CCDC80, CCDC85A, CCDC9B, CCIN, CCL11, CCL13, CCL17, CCL18, CCL19, CCL2, CCL21, CCL23, CCL3, CCL4, CCL5, CCL7, CCL8, CCM2L, CCN2, CCN4, CCN6, CCNB3, CCNQ, CCR5, CCR7, CCSER2, CD14, CD163, CD180, CD2, CD200R1, CD207, CD226, CD244, CD248, CD27, CD274, CD300LF, CD302, CD34, CD36, CD37, CD4, CD40, CD48, CD52, CD59, CD68, CD72, CD74, CD79A, CD79B, CD80, CD81, CD82, CD83, CD84, CD86, CD93, CDC37L1, CDC42EP4, CDC42EP5, CDC42SE1, CDCP1, CDH1, CDH11, CDH3, CDH5, CDK2AP1, CDS1, CEACAM1, CEACAM19, CEBPB, CEBPD, CEBPE, CFAP206, CFAP61, CFH, CFP, CGAS, CGN, CHI3L1, CHI3L2, CHIA, CHIC2, CHIT1, CHMP4C, CHODL, CHRDL2, CHST1, CIART, CIBAR2, CIDEA, CIITA, CILP, CIMAP3, CITED4, CKMT2, CLCN4, CLDN23, CLDN3, CLDN4, CLDN5, CLDN7, CLDN8, CLEC10A, CLEC14A, CLEC1A, CLEC4A, CLEC4E, CLEC5A, CLEC7A, CLIC5, CLMN, CLRN3, CLUL1, CLXN, CMKLR1, CMTM7, CMTM8, CNFN, CNGA1, CNKSR3, CNN3, CNTN3, CNTN4, COL10A1, COL11A1, COL12A1, COL15A1, COL1A1, COL1A2, COL22A1, COL3A1, COL4A1, COL4A2, COL5A2, COL5A3, COL6A6, COL8A2, COMP, CORIN, COX4I2, COX7A1, COXFA4L3, CPA3, CPAMD8, CPNE5, CPXM2, CRACDL, CRB3, CREB3L2, CREB3L4, CRISPLD1, CRISPLD2, CRTAM, CRYAB, CSF1R, CSF3R, CSN3, CST6, CST7, CSTA, CTBP2, CTHRC1, CTSB, CTSF, CTSK, CTSO, CTSS, CTSW, CTSZ, CX3CL1, CXCL10, CXCL11, CXCL12, CXCL13, CXCL14, CXCL16, CXCL17, CXCL9, CXCR2, CXCR3, CXCR4, CXCR6, CYB5R2, CYBB, CYLD, CYP1B1, CYP2J2, CYP39A1, CYP4X1, CYP4Z1, CYP7B1, CYRIA, CYTH4, CYTIP, CYYR1, DACH1, DACT1, DAPK2, DAPL1, DAPP1, DBI, DCANP1, DCBLD1, DCD, DCN, DCSTAMP, DDAH1, DDIT4L, DDR1, DEFB1, DENND1B, DENND2B, DENND2D, DEPP1, DEUP1, DGAT2, DHRS12, DHTKD1, DIO2, DIPK2A, DIPK2B, DLGAP1, DLL4, DLX5, DMRT1, DMRT3, DNAAF11, DNAI4, DNAI7, DNAJA4, DNAJC5B, DNM3, DOCK9, DOK2, DOP1A, DPEP2, DPT, DRAM1, DRC11, DRC9, DSC1, DSC2, DSC3, DSE, DSG2, DSG3, DSP, DTNB, DTX3L, DUOX1, DUOXA1, DUSP23, DYNLT1, DYSF, EBF3, ECHDC2, ECHDC3, ECM2, ECRG4, EDIL3, EDN1, EDN2, EDN3, EDNRA, EFCC1, EFEMP1, EFHD1, EFNA1, EFNA4, EFNB2, EFS, EGFL6, EGFLAM, EGR2, EHD4, EHF, EIF2AK2, ELAPOR1, ELAVL2, ELAVL4, ELF3, ELF5, ELL3, ELN, EMC10, EMCN, EMILIN2, EMP1, EMX2, EN1, ENPEP, ENPP2, ENPP4, ENPP5, ENPP6, ENTHD1, ENTPD1, ENTPD3, ENTPD7, EOMES, EPC1, EPCAM, EPHB1, EPHB3, EPHX4, EPN3, EPSTI1, EPYC, ERICH5, ERP27, ESAM, ESRP1, ESRRG, ETV6, ETV7, EVA1B, EVA1C, EXOC3L1, EXPH5, EYA2, F11R, F13A1, FABP4, FABP5, FAM107A, FAM110A, FAM110B, FAM110D, FAM167B, FAM20A, FAM221B, FAM241B, FAM3D, FAM50B, FAM89B, FAP, FASLG, FAT2, FAXC, FBLIM1, FBLN2, FBLN5, FBXO32, FBXO6, FCER1A, FCER1G, FCGBP, FCGR1A, FCGR2A, FCGR2B, FCGR3A, FCGRT, FCN1, FCN3, FCRL3, FCRL5, FDCSP, FGD2, FGF1, FGF7, FGFR2, FGL2, FGR, FIBIN, FILIP1, FLT1, FLT3, FMO1, FMO2, FMO3, FMO4, FMOD, FNBP1L, FNDC1, FOLH1, FOLR2, FOSL2, FOXC1, FOXI1, FOXL1, FOXP4, FPGT, FPR1, FPR2, FPR3, FRK, FRMD4B, FRY, FRZB, FTMT, FUT2, FUT3, FXYD3, FXYD6, FZD1, FZD7, GABRP, GADD45G, GALNT18, GALNT3, GAPT, GATA6, GATM, GBP1, GBP2, GBP4, GBP5, GCNT1, GFRA3, GGT5, GGT6, GGTA1, GHRL, GIMAP1, GIMAP4, GIMAP5, GIMAP6, GIMAP7, GIMAP8, GJA4, GJA5, GJB2, GJB6, GJE1, GLIPR2, GLIS3, GLT8D2, GLYATL2, GMIP, GNGT2, GNLY, GPBAR1, GPD2, GPR132, GPR137B, GPR156, GPR171, GPR18, GPR183, GPR34, GPR4, GPR65, GPR78, GPR84, GPRASP3, GPRC5B, GPRIN2, GPT, GRAMD2A, GRAMD2B, GRB14, GREM1, GRHL1, GRHL2, GRHL3, GRID1, GRIN3A, GRP, GSDMC, GSN, GSTA4, GUCY1A1, GUCY1B1, GZMB, GZMH, GZMK, H1-1, H3-3A, HACD4, HAND2, HAO1, HAPLN3, HBB, HCK, HCST, HDC, HEBP2, HECA, HERC6, HES5, HEYL, HGSNAT, HHAT, HIGD1B, HIVEP2, HK3, HLA-A, HLA-B, HLA-C, HLA-DMA, HLA-DMB, HLA-DOA, HLA-DOB, HLA-DPA1, HLA-DPB1, HLA-DQA1, HLA-DQA2, HLA-DQB1, HLA-DRA, HLA-DRB5, HLA-E, HLA-F, HLA-G, HOMER2, HOOK1, HOPX, HORMAD1, HOXC12, HPSE, HRCT1, HS3ST1, HS3ST2, HSD11B1, HSD17B14, HSD17B6, HSPA12B, HSPA1A, HSPA6, HSPB2, HTR2B, HTRA3, HTRA4, HVCN1, IBSP, ICOS, ID4, IDO1, IFI27, IFI30, IFI44, IFI44L, IFI6, IFIH1, IFIT1, IFIT2, IFIT3, IFIT5, IFNG, IFNGR1, IFNGR2, IFT70A, IGF1, IGFBP7, IGFL2, IGSF6, IGSF9, IL10, IL10RA, IL12RB2, IL17RC, IL18BP, IL18R1, IL18RAP, IL1B, IL1R1, IL1R2, IL20RA, IL22RA2, IL2RA, IL2RB, IL33, IL34, IL4I1, IL7R, INHBA, INHBB, INSR, IRAG1, IRAK1BP1, IRAK3, IRF6, IRF7, IRF8, IRF9, IRX1, IRX2, IRX3, IRX5, ISG15, ISLR, ISM1, ITGA6, ITGA9, ITGAM, ITGAX, ITGB2, ITGB4, ITGB6, ITGB8, ITGBL1, ITPKC, IVL, JAML, JDP2, JUP, KANK4, KBTBD12, KCNB2, KCND2, KCNE3, KCNJ15, KCNJ16, KCNJ2, KCNJ5, KCNJ6, KCNJ8, KCNK1, KCNK13, KCNK17, KCNMB1, KCNN4, KCNQ1, KCNQ3, KCNS1, KCNS3, KCTD1, KCTD12, KDF1, KDR, KHDRBS3, KIAA0040, KIAA1217, KIAA1755, KIF19, KIF26B, KIFAP3, KIT, KL, KLF2, KLF5, KLF6, KLF8, KLHDC7B, KLHDC8A, KLHL24, KLHL34, KLK10, KLK5, KLK6, KLK7, KLK8, KLRB1, KLRD1, KLRG2, KMO, KRT13, KRT15, KRT16, KRT19, KRT23, KRT33A, KRT4, KRT6A, KRT6B, KRT6C, KRT7, KRT81, KRTAP17-1, KRTAP6-3, KRTCAP3, L3MBTL4, LACC1, LAD1, LAG3, LAIR1, LALBA, LAMA2, LAMC2, LAMP1, LAMP3, LAPTM4A, LAPTM5, LARGE2, LAX1, LBH, LBP, LCN2, LDAF1, LDLRAD3, LDLRAD4, LEP, LGALS7, LGALS9, LGI2, LGR6, LILRA3, LILRA4, LILRB1, LILRB2, LILRB3, LILRB4, LILRB5, LIMK2, LIPH, LITAF, LMCD1, LMO4, LMOD1, LPAR2, LPL, LPP, LRATD1, LRP2, LRRC1, LRRC25, LRRC32, LRRC4C, LRRC8E, LRRCC1, LRRN2, LSR, LST1, LTB, LTBP2, LTBR, LTC4S, LTF, LUM, LY6D, LY6E, LY75, LYLDT1, LYNX1, LYPD5, LYVE1, MAB21L4, MACROH2A2, MAFB, MAGEH1, MAGI2, MAGI3, MAGIX, MAL2, MALL, MAN2B1, MANSC1, MAOB, MAP10, MAP2, MAP3K5, MAP6, MAP9, MAPK13, MARCHF1, MARCHF2, MARCKS, MARCKSL1, MARCO, MARVELD3, MB, MBOAT2, MCF2L, MCMDC2, MCOLN2, MEDAG, MELTF, MESP1, MEX3A, MFAP3L, MFAP5, MFGE8, MGAT4A, MGP, MGST3, MIA, MID2, MLF1, MMAA, MMP11, MMP12, MMP13, MMP20, MMP7, MMP9, MMRN1, MMRN2, MNDA, MORC4, MORN3, MPEG1, MPO, MPZL1, MPZL2, MRAS, MS4A14, MS4A6A, MS4A7, MSR1, MTF1, MTSS1, MUC15, MUC20, MX1, MXRA5, MXRA8, MYBPC1, MYCT1, MYH11, MYH9, MYL9, MYLK, MYO5B, MYO6, MYOZ1, NAPSA, NCALD, NCAN, NCF1, NCF2, NCOA1, NCOA7, NCR3, NCSTN, NDRG2, NDRG4, NEBL, NECTIN4, NEK11, NET1, NEURL3, NEUROG3, NFIA, NFIB, NFIX, NFKB1, NFKBIA, NFKBIE, NKAPL, NKG7, NLRC4, NLRP3, NME5, NMI, NMNAT3, NMUR1, NOD2, NOL4, NOTCH3, NOTCH4, NOVA2, NOX4, NOXO1, NPL, NPNT, NPPC, NPY5R, NR3C2, NRTN, NTN1, NTRK2, NTRK3, NUPR1, NXN, NYNRIN, OAS1, OAS2, OASL, OAT, OAZ3, OBP2A, OBP2B, OCIAD2, OCLN, OGFRL1, OIT3, OLFM2, OLFM4, OLFML1, OLFML2B, OLR1, OMD, OPTN, OR51E1, OR7A5, OR7C2, OSCP1, OSM, OSR1, OVOL2, OXGR1, OXT, P2RY10, P2RY12, P2RY13, P2RY14, P2RY2, P4HA3, PACRG, PADI2, PAK3, PAK6, PALLD, PALMD, PAMR1, PAPSS1, PAPSS2, PARM1, PARP14, PARP9, PARVG, PATJ, PBX1, PBXIP1, PCDH12, PCDH17, PCDH18, PCDH20, PCDHB10, PCDHB11, PCDHB6, PCMTD1, PCSK5, PDCD1, PDGFB, PDGFD, PDGFRB, PDGFRL, PDLIM3, PDLIM5, PDP1, PDZD2, PDZK1IP1, PEA15, PELI1, PERP, PEX11B, PEX13, PF4V1, PGCKA1, PHETA2, PHF11, PI15, PIGR, PIK3AP1, PIK3C2G, PIK3IP1, PIK3R1, PIK3R3, PIP, PIWIL4, PKD2L1, PKDREJ, PKP1, PKP3, PLA2G4C, PLA2G5, PLA2G7, PLA2R1, PLAAT1, PLAAT4, PLAAT5, PLB1, PLCG2, PLCH1, PLEK, PLEKHB1, PLEKHF1, PLEKHG1, PLEKHG6, PLEKHO1, PLEKHO2, PLEKHS1, PLIN1, PLIN4, PLN, PLPP2, PLPPR4, PLSCR1, PLSCR4, PLVAP, PLXDC1, PLXDC2, PLXNA2, PMEPA1, PNRC1, PODN, POGK, POMC, POPDC2, POSTN, POU2F2, POU2F3, PPEF1, PPFIBP2, PPL, PPP1CB, PPP1R14C, PPP1R1A, PPP1R1B, PPP1R9A, PPP2R3A, PRAM1, PRELP, PRF1, PRICKLE1, PRKAG2, PRKAG3, PRKCH, PRKX, PRLR, PRND, PROM1, PROM2, PRPF18, PRPH2, PRR15L, PRR4, PRRG2, PRRG4, PRSS16, PRSS22, PRSS27, PRSS8, PRTFDC1, PSME4, PSTPIP1, PSTPIP2, PTAFR, PTCHD1, PTGDR, PTGDS, PTGFRN, PTGIR, PTH2R, PTK7, PTPN14, PTPN6, PTPRC, PTPRE, PTPRF, PTPRK, PWWP2B, PXDC1, PXDNL, PYHIN1, RAB18, RAB25, RAB2A, RAB40B, RAB4A, RAP2A, RAPGEF5, RARB, RARRES1, RASAL2, RASD1, RASD2, RASEF, RASGEF1A, RASGEF1B, RASGEF1C, RASGRP3, RASL12, RASSF2, RASSF4, RASSF6, RBBP8NL, RBP1, RBP7, RC3H1, RCAN3, RCN3, RDH10, RELB, RFLNA, RFTN2, RGCC, RGMA, RGS1, RGS10, RGS13, RGS16, RGS18, RGS2, RGS9, RHBDL1, RHBDL2, RHCG, RHEX, RIGI, RIN2, RIN3, RIPK2, RIPK3, RNASE1, RNF103, RNF130, RNF144B, RNF152, RNF19A, RNF19B, RNLS, ROBO4, ROPN1, ROPN1B, RRAD, RSAD2, RSPH3, RSPO3, RSU1, RTN1, RTP4, RUBCNL, RUNX1T1, RUNX3, RYR1, S100A11, S100A12, S100A14, S100A8, S100A9, S1PR3, S1PR4, SAA1, SAA2, SACK1F, SACK1H, SAMD12, SAMD3, SAMD9L, SAMHD1, SASH1, SAT1, SAYSD1, SBSN, SCARF1, SCEL, SCGB1D1, SCGB1D2, SCGB2A1, SCGB2A2, SCGB3A1, SCHIP1, SCIMP, SCIN, SCPEP1, SCRG1, SCT, SCUBE3, SCYL3, SDC1, SDCBP2, SDR42E1, SDS, SECTM1, SELE, SELENOM, SELENOW, SELL, SELP, SEMA3E, SEMA4A, SEMA4D, SEPTIN4, SERPINA3, SERPINB5, SERPING1, SERTAD4, SESN3, SFRP1, SFRP2, SFRP4, SFT2D2, SGIP1, SGPL1, SGPP2, SH2D3C, SH3BGR, SH3PXD2B, SH3RF1, SH3YL1, SHANK2, SHANK3, SHC4, SHE, SHROOM3, SIGLEC1, SIGLEC10, SIGLEC11, SIGLEC5, SIGLEC9, SIPA1L3, SIRPG, SIX3, SKAP1, SKI, SKIL, SLA, SLAMF1, SLAMF7, SLAMF8, SLC11A1, SLC12A1, SLC12A2, SLC12A8, SLC15A2, SLC15A3, SLC16A8, SLC22A16, SLC26A7, SLC26A9, SLC28A3, SLC2A5, SLC30A2, SLC31A2, SLC34A2, SLC35D4, SLC35F3, SLC37A1, SLC39A11, SLC39A12, SLC39A2, SLC41A2, SLC43A2, SLC44A2, SLC44A3, SLC45A4, SLC49A3, SLC52A1, SLC52A3, SLC5A1, SLC60A1, SLC6A2, SLC7A10, SLC7A7, SLC8A1, SLCO2A1, SLCO2B1, SLFN13, SLFN5, SLIT2, SLIT3, SLITRK6, SLPI, SLURP1, SMAD1, SMARCA2, SMC1B, SMCO4, SMOC2, SMPDL3B, SMR3A, SMR3B, SNX22, SOCS3, SOD2, SORBS1, SORBS2, SOSTDC1, SOX11, SOX17, SOX4, SOX8, SOX9, SP110, SPARC, SPARCL1, SPI1, SPINT1, SPINT2, SPNS2, SPOCK2, SPON1, SPON2, SPRTN, SPSB1, SPTBN5, SQOR, SRD5A2, SRGN, SRPX2, SRSF12, SSPN, SSR2, SSTR2, ST14, ST6GALNAC5, ST8SIA1, STAB1, STAC2, STAP1, STAP2, STAT1, STAT4, STING1, STK3, STK31, STK38L, STMN2, STOX2, STRA8, STRN, STX11, STX6, STYK1, SUCNR1, SULF1, SULT1B1, SUSD2, SUSD4, SUSD5, SUSD6, SV2B, SYK, SYNE4, SYNM, SYT8, SYTL3, TACSTD2, TAFA3, TAGAP, TAGLN, TAP1, TAPBPL, TASL, TASOR2, TBC1D24, TBC1D8B, TBX19, TBX21, TBX5, TBXAS1, TC2N, TCEA3, TCEAL2, TCEAL7, TCF7L1, TCF7L2, TDO2, TDRD5, TEAD2, TES, TESK1, TFAP2C, TFCP2L1, TFEB, TFEC, TFF2, TG, TGFB3, TGM5, THBD, THBS1, THBS3, THBS4, THEMIS2, THNSL2, THRSP, THSD7A, TIAM2, TIGIT, TIMD4, TINAGL1, TIPE2, TJP3, TLL1, TLR1, TLR10, TLR2, TLR4, TLR5, TLR6, TLR7, TLR8, TLX1, TM4SF18, TMCC3, TMCO4, TMEM119, TMEM125, TMEM127, TMEM139, TMEM17, TMEM176A, TMEM176B, TMEM204, TMEM25, TMEM254, TMEM38A, TMEM40, TMEM54, TMEM65, TMEM71, TMEM79, TMEM86A, TMOD2, TMPRSS13, TMPRSS2, TMSB10, TMTC2, TNF, TNFAIP2, TNFAIP6, TNFRSF4, TNFRSF9, TNFSF10, TNFSF11, TNFSF12, TNFSF13B, TNIP3, TNN, TP53BP2, TPD52, TPPP3, TPRG1, TPSAB1, TRA, TRAF3IP2, TRAF3IP3, TRAM1, TRAM1L1, TREM1, TREM2, TRIB1, TRIM17, TRIM2, TRIM22, TRIM29, TRIM43, TRIM47, TRIM6-TRIM34, TRIM69, TRPC6, TRPM2, TRPS1, TRPV6, TSGA10, TSHZ2, TSHZ3, TSPAN12, TSPAN15, TSPAN2, TSPAN33, TSPAN9, TSPO, TSPYL5, TTC22, TTC39B, TTC9, TTYH1, TUBA8, TULP4, TUSC1, TXLNB, TYROBP, UBD, UBE2L6, UBE2W, UBTD1, UFC1, UGT8, ULK2, USP18, USP43, USP6NL, VAMP8, VASH1, VASP, VAV3, VCAM1, VDR, VGLL1, VGLL4, VMA22, VMAC, VMO1, VNN2, VPREB3, VSIG4, VSIR, VSTM2L, VSX1, VTCN1, VWA1, VWF, WDFY4, WFDC2, WFDC3, WIF1, WNT10A, WNT2, WNT4, WNT6, WWC1, WWTR1, XAF1, XCL1, XCL2, XG, YPEL5, ZBED2, ZBP1, ZBTB18, ZBTB32, ZBTB41, ZDHHC20, ZDHHC21, ZDHHC9, ZFP2, ZFP36L1, ZFP36L2, ZHX2, ZMIZ2, ZMYND11, ZMYND12, ZMYND15, ZNF135, ZNF16, ZNF239, ZNF285, ZNF32, ZNF366, ZNF436, ZNF438, ZNF454, ZNF462, ZNF469, ZNF471, ZNF502, ZNF521, ZNF524, ZNF532, ZNF606, ZNF630, ZNF683, ZNF750, ZNF831, ZPLD1, ZSCAN16, ZSCAN31
Column: medi-95-e4321-s001.xls-Gene_Expression_Level_1-Gene

Paper: PMC5265847 (part 1 of 3)
